Source: Rummagene, which extracts columns of genes from supplementary tables. Genes are given as human symbols even where the study used another organism, and not in the table's order.

Genes (8): PAX6, TBXT, SOX17, GATA4, WT1, ACTA2, NES, AFP
Column: pone.0026570.s001.doc-0-Gene
Caption: primer sequence, annealing temperature, number of PCR cycles and fragment size are provided in **Table S1**  RT-PCR primers and conditions. FW and RV primer represent forward and reverse primer, respectively.(DOC)  Click here for additional data file

Paper: PMC3198782
